Gene lists read by software from the paper's tables and supplementary files (Rummagene). Names were converted to human gene symbols, whatever the organism studied; row order is not kept.

Genes (2466): A2ML1, AADACL3, AADAT, ABAT, ABCA12, ABCA13, ABCC11, ABCC12, ABCC8, ABHD12B, ABHD2, ABLIM3, ABTB2, ACADL, ACADSB, ACAN, ACE2, ACER2, ACMSD, ACOD1, ACOT4, ACOX2, ACP7, ACR, ACSL6, ACSM3, ACTBL2, ACTG2, ACTL8, ACTR3B, ADAM18, ADAM2, ADAM29, ADAMTS15, ADAMTS19, ADAMTS3, ADCY1, ADCY10, ADCY5, ADCYAP1, ADD2, ADGB, ADGRB2, ADGRD2, ADGRE3, ADGRF1, ADGRG2, ADGRG3, ADGRL3, ADGRV1, ADH4, ADM, ADORA2B, ADRA2B, ADTRP, AFF2, AFF3, AFP, AGR2, AGR3, AGTR1, AGXT2, AHSG, AICDA, AIF1L, AIM2, AIPL1, AIRE, AK7, AK8, AKAP14, AKAP19, AKR1B10, AKR1B15, AKR1C1, AKR1C2, AKR1E2, AKR7A3, ALB, ALDH1A3, ALDH3A1, ALK, ALKAL1, ALKAL2, ALLC, ALPL, ALPP, ALX1, ALX3, ALX4, AMBP, AMER2, AMER3, AMIGO2, AMN, AMPH, AMTN, AMZ1, ANGPT1, ANGPTL4, ANGPTL7, ANK1, ANKFN1, ANKLE1, ANKRD1, ANKRD30A, ANKRD30B, ANKRD35, ANKRD45, ANKS6, ANO3, ANTXRL, ANXA1, ANXA3, ANXA8, ANXA8L1, ANXA9, APBA1, APBA2, APBB2, APCDD1L, APOA2, APOA5, APOBEC3B, APOBEC4, APOF, APOH, AQP2, AQP4, AQP5, AR, AREG, ARFGEF3, ARHGAP22, ARHGAP36, ARHGEF38, ARHGEF4, ARID3C, ARL14, ARL4C, ARL9, ARRDC5, ARSF, ARSG, ART3, ARX, ASB10, ASB12, ASB15, ASB16, ASCL1, ASCL4, ASIC2, ASPG, ASTN2, ASZ1, ATCAY, ATOH7, ATOSA, ATP10B, ATP12A, ATP13A5, ATP1A3, ATP1A4, ATP2B2, ATP2B3, ATP4A, ATP4B, ATP6V1C2, ATP7B, ATP8A2, ATP8B1, ATP8B3, ATRNL1, AWAT1, AWAT2, AZU1, B3GALT1, B3GAT1, B3GNT3, B3GNT5, B3GNT7, BAG2, BAIAP2L2, BAIAP3, BANK1, BARHL2, BARX1, BATF3, BBOX1, BCAM, BCAN, BCAS1, BCAS4, BCL11A, BCL11B, BCL2, BCL2A1, BCL2L10, BCL2L14, BCO1, BDNF, BEND4, BEX1, BLK, BMAL2, BMERB1, BMP2, BMP4, BMP6, BMPR1B, BNC1, BOC, BPI, BPIFA1, BPIFB2, BPIFB3, BPIFB4, BPIFB6, BPIFC, BRDT, BRINP2, BSN, BSND, BTBD17, BTG3, BTLA, BTN1A1, C10orf105, C10orf90, C11orf86, C11orf91, C17orf58, C1QL2, C1QL4, C1orf105, C1orf167, C1orf94, C22orf23, C2CD4D, C3, C3orf52, C4A, C4B, C4BPA, C4orf51, C5AR2, C5orf46, C6orf15, C7orf33, C9orf152, CA1, CA10, CA12, CA13, CA3, CA6, CA9, CABP4, CACNA1A, CACNA1D, CACNA1F, CACNA1H, CACNA2D2, CACNG1, CACNG4, CACNG6, CADM2, CADM3, CAGE1, CALB2, CALCA, CALCB, CALHM1, CALHM6, CALML5, CALY, CAMK2B, CAMKV, CAPN13, CAPN6, CAPN8, CAPN9, CAPNS2, CAPSL, CAPZA3, CARD18, CARMIL2, CARTPT, CASP14, CASP5, CASQ1, CATIP, CAVIN3, CBFA2T3, CBLN2, CBS, CCDC125, CCDC170, CCDC175, CCDC177, CCDC187, CCDC196, CCDC40, CCDC60, CCDC74A, CCDC74B, CCDC78, CCDC82, CCDC83, CCDC87, CCDC9B, CCK, CCKBR, CCL1, CCL13, CCL17, CCL18, CCL19, CCL20, CCL21, CCL24, CCL5, CCN6, CCNA1, CCND1, CCNE1, CCNO, CCNP, CCR7, CD164L2, CD177, CD19, CD1A, CD1B, CD1C, CD1E, CD207, CD209, CD300E, CD38, CD5L, CD7, CD70, CD79A, CD79B, CD82, CD8B, CDC20, CDC20B, CDC42EP1, CDCA2, CDCA7, CDH12, CDH16, CDH17, CDH18, CDH19, CDH22, CDH3, CDH4, CDH7, CDHR1, CDHR3, CDHR4, CDK6, CDKL4, CDKN2A, CDX1, CDX2, CDYL2, CEACAM16, CEACAM19, CEACAM5, CEACAM6, CELF3, CELSR1, CENPW, CEP126, CERS3, CERS6, CFAP107, CFAP141, CFAP184, CFAP210, CFAP299, CFAP43, CFAP45, CFAP46, CFAP57, CFAP61, CFAP70, CFAP77, CFAP90, CFAP91, CFAP92, CFAP99, CFTR, CGA, CHAD, CHAT, CHCT1, CHGA, CHGB, CHI3L1, CHI3L2, CHIA, CHN2, CHODL, CHP2, CHRD, CHRDL2, CHRM1, CHRM3, CHRNA2, CHRNA7, CHRNA9, CHRNB2, CHRND, CHST2, CHST3, CHST4, CHST6, CHST8, CHST9, CIB2, CIB3, CIB4, CIMIP1, CIMIP2C, CIMIP5, CITED1, CLCA2, CLCA4, CLCN4, CLDN1, CLDN10, CLDN16, CLDN2, CLDN25, CLDN6, CLDN8, CLDN9, CLEC10A, CLEC17A, CLEC18A, CLEC2L, CLEC3A, CLEC4C, CLEC4D, CLEC4E, CLEC4F, CLEC4G, CLEC6A, CLEC7A, CLGN, CLIC6, CLPS, CLSTN2, CMBL, CMTM5, CMTM7, CMYA5, CNGA1, CNGA3, CNGB1, CNKSR2, CNMD, CNNM1, CNR2, CNTD1, CNTNAP2, CNTNAP3, CNTNAP3B, CNTNAP4, COCH, COL11A2, COL17A1, COL19A1, COL22A1, COL23A1, COL25A1, COL26A1, COL27A1, COL4A3, COL4A4, COL6A5, COL9A1, COL9A3, COLEC11, COMMD3-BMI1, CORO6, COTL1, COX6C, COX7B2, COX8C, COXFA4L2, CPA2, CPA4, CPA6, CPB1, CPEB2, CPLX1, CPLX2, CPNE8, CR1, CR1L, CR2, CRABP1, CRCT1, CREB5, CRHR1, CRIP1, CRIPTO, CRISP1, CRISP2, CRLF1, CRNN, CRTAC1, CRYAB, CSAG1, CSAG2, CSAG3, CSF2, CSF2RB, CSF3, CSMD1, CSMD3, CSN2, CSN3, CSPG4, CSRP2, CST11, CST2, CST4, CST5, CST8, CST9, CST9L, CSTL1, CT45A10, CT83, CTCFL, CTNND2, CTSV, CTTNBP2, CTXN3, CWH43, CX3CL1, CXADR, CXCL1, CXCL10, CXCL11, CXCL14, CXCL2, CXCL3, CXCL5, CXCL6, CXCL8, CXCR1, CXCR5, CXXC5, CYB5R2, CYP17A1, CYP1B1, CYP21A2, CYP26B1, CYP27C1, CYP2A6, CYP2A7, CYP2B6, CYP2C18, CYP2F1, CYP2W1, CYP39A1, CYP4A11, CYP4A22, CYP4B1, CYP4F11, CYP4F2, CYP4F22, CYP4F8, CYP4X1, CYP4Z1, CYP7B1, CYRIA, CYYR1, DACH1, DACT2, DAPK1, DAW1, DAZL, DCAF12L1, DCAF8L1, DCD, DCDC1, DCDC2, DCHS2, DCLK1, DCPH1, DCT, DCX, DDC, DDN, DDX43, DEFB1, DEFB124, DEFB132, DEFB4A, DEGS2, DEPP1, DEUP1, DGAT2, DGAT2L6, DGKG, DHRS2, DIO1, DIPK1C, DIPK2A, DISP3, DKK1, DLK1, DLL3, DLX1, DLX2, DLX5, DLX6, DMBT1, DMD, DMKN, DMRT1, DMRT3, DMRTA1, DMRTA2, DNAAF1, DNAAF3, DNAAF6, DNAAF8, DNAH11, DNAH5, DNAH7, DNAH9, DNAI1, DNAI7, DNAJC12, DNAJC22, DNALI1, DNER, DOK5, DOK7, DPF3, DPP6, DPPA2, DPYS, DPYSL5, DQX1, DRAXIN, DRC1, DRGX, DSC1, DSC2, DSC3, DSCAML1, DSG1, DSG3, DUOX2, DUOXA1, DUOXA2, DUSP4, DUSP9, DYNAP, DYNC1I1, DYNLRB2, DZIP1, EBF4, ECEL1, ECM1, ECRG4, EDAR, EDARADD, EDDM3B, EDN1, EDN2, EDN3, EEF1A2, EFCAB12, EFCC1, EFNA5, EGFL6, EGFR, EIF4E1B, ELAVL2, ELF5, ELFN2, ELN, ELOA2, ELOVL2, ELOVL4, ELOVL5, ELP2, EMILIN3, EMX1, EN1, EN2, ENPP1, ENPP6, ENTPD5, ENTPD8, EPGN, EPHA2, EPHA3, EPHA7, EPHB1, EPHB3, EPHB6, EPHX3, EPPIN, EPS8L3, ERBB4, ERICH3, ERICH5, ERN2, ERVV-1, ESR1, ESX1, ESYT3, ETNK2, ETV3L, ETV5, EVA1A, EVL, EXTL1, EZHIP, F7, FABP1, FABP5, FABP7, FADS6, FAM107A, FAM124A, FAM131C, FAM133A, FAM135B, FAM163B, FAM171A1, FAM181B, FAM184B, FAM20A, FAM234B, FAM241A, FAM25A, FAM3B, FAM3D, FAM47E, FAM78B, FAM81B, FAM89A, FAM9C, FANCD2OS, FAT1, FAT2, FBLN5, FBN3, FBP1, FBXL13, FBXL16, FBXL7, FBXO15, FBXW10, FCAMR, FCER2, FCN1, FCN2, FCRL1, FCRL2, FCRL3, FCRL5, FCRLA, FCRLB, FDCSP, FER1L5, FERMT1, FETUB, FEZF2, FFAR2, FGB, FGD3, FGF10, FGF11, FGF17, FGF21, FGF4, FGF9, FGFBP1, FGFBP2, FGFR3, FIGN, FLT3, FMNL2, FMO2, FMO3, FMO5, FNDC4, FNDC7, FOLH1, FOLR1, FOLR3, FOSL1, FOXA1, FOXA2, FOXC1, FOXC2, FOXD1, FOXE1, FOXE3, FOXG1, FOXI3, FOXJ1, FOXL1, FOXL2, FOXL2NB, FOXQ1, FPR2, FRMD3, FRMPD2, FRMPD3, FRMPD4, FRS2, FRZB, FSCN1, FSD1, FSIP1, FSTL5, FTCD, FTHL17, FTMT, FUT3, FUT7, FUT8, FXYD6, FXYD7, FYB2, FZD7, FZD9, GABBR2, GABRA4, GABRA5, GABRE, GABRG3, GABRP, GAL, GAL3ST3, GALNT13, GALNT17, GALNT6, GALNT7, GALNTL5, GALNTL6, GAMT, GASK1B, GAST, GATA2, GATA3, GATA4, GATA6, GBP1, GBP5, GBX2, GCM1, GCNT2, GCNT3, GDA, GDAP1, GDF15, GDF5, GDF7, GDPD3, GFAP, GFRA1, GFRA3, GHRH, GHRHR, GHRL, GIPR, GJA1, GJB1, GJB3, GJB4, GJB5, GJB6, GJD2, GJD4, GLB1L3, GLI3, GLIPR1L2, GLIPR2, GLP1R, GLP2R, GLRA2, GLRA3, GLRB, GLS2, GLT1D1, GLYATL1, GLYATL2, GLYATL3, GNA14, GNAT3, GNG13, GNMT, GP2, GPC2, GPER1, GPM6A, GPM6B, GPR12, GPR139, GPR15, GPR156, GPR15LG, GPR160, GPR161, GPR17, GPR25, GPR26, GPR3, GPR55, GPR87, GPRC5A, GPRC5B, GPRIN2, GPX7, GRAMD2A, GREB1, GREB1L, GRHL3, GRIA1, GRIA2, GRIK3, GRIK4, GRIN2A, GRIN2B, GRM4, GRM6, GRPR, GSDMC, GSG1, GSTA1, GSTA2, GSTA3, GSTA5, GSTM3, GSTP1, GTSF1, GUCA1A, GZMB, H1-1, H2AC12, H2BW1, H4C13, H4C6, HACD1, HAO1, HAP1, HAPLN1, HAPLN3, HBQ1, HCAR1, HCN2, HDC, HEBP1, HELT, HEPACAM2, HEPHL1, HFM1, HGD, HID1, HIF3A, HKDC1, HLA-DOB, HMGA2, HMGCS2, HMSD, HNF1A, HOGA1, HORMAD1, HOXA1, HOXA11, HOXA2, HOXA3, HOXA4, HOXB1, HOXB2, HOXB3, HOXB5, HOXD11, HOXD13, HPCAL4, HPDL, HPSE2, HPX, HR, HRCT1, HRK, HS3ST4, HS3ST5, HS6ST3, HSD17B2, HSPB2, HSPB3, HSPB8, HTN1, HTR1E, HTR2A, HTR3A, HTR3B, HTR6, HUS1B, IAPP, ICAM1, ICAM5, ID4, IDO1, IDO2, IFFO2, IFITM5, IFNE, IFNG, IFRD1, IGDCC3, IGF1R, IGF2BP2, IGF2BP3, IGFALS, IGFBP5, IGFL1, IGLL1, IGLL5, IGLON5, IGSF1, IGSF10, IGSF11, IGSF23, IGSF9B, IL12A, IL12RB2, IL17B, IL19, IL1A, IL1R2, IL20, IL20RB, IL21, IL22RA2, IL27RA, IL2RA, IL31RA, IL32, IL33, IL34, IL36B, IL36G, IL36R, IL36RN, IL6, IL6ST, IL9, IMPA2, INA, INAVA, INPP4B, INPP5J, INSL3, INSL4, INSL6, INSM1, INSYN1, INSYN2A, INTS6L, IQCJ, IQCM, IQUB, IRF4, IRS1, IRX1, IRX4, IRX6, ISL2, ITGA10, ITGB8, ITM2C, ITPR1, ITPRID1, ITPRIPL1, IVL, IYD, IZUMO1R, IZUMO2, JPH2, JRKL, KANK4, KAT6B, KBTBD12, KCNA1, KCNA2, KCNA7, KCNB1, KCNB2, KCNC1, KCNC2, KCND2, KCND3, KCNE4, KCNE5, KCNF1, KCNG1, KCNH1, KCNH5, KCNH6, KCNH8, KCNIP1, KCNJ11, KCNJ16, KCNJ18, KCNJ3, KCNJ4, KCNJ9, KCNK10, KCNK12, KCNK15, KCNK16, KCNK5, KCNK7, KCNK9, KCNMB1, KCNN4, KCNQ4, KCNS1, KCNU1, KCNV1, KCTD14, KCTD6, KDM4B, KDM4E, KHDC1L, KHDRBS3, KIAA0825, KIAA1549L, KIAA1755, KIF12, KIF19, KIF1A, KIF5C, KIFC3, KIR2DL4, KIRREL2, KIRREL3, KISS1R, KIT, KLF14, KLF5, KLHDC7A, KLHDC7B, KLHDC8A, KLHDC9, KLHL1, KLHL29, KLHL30, KLHL34, KLK1, KLK10, KLK14, KLK15, KLK5, KLK6, KLK7, KLK8, KLRG2, KNDC1, KPRP, KRT1, KRT13, KRT14, KRT15, KRT16, KRT17, KRT18, KRT20, KRT222, KRT23, KRT24, KRT3, KRT31, KRT33B, KRT34, KRT35, KRT37, KRT38, KRT4, KRT5, KRT6A, KRT6B, KRT6C, KRT7, KRT72, KRT74, KRT75, KRT77, KRT78, KRT79, KRT81, KRT83, KRT84, KRT85, KRT86, KRT9, KRTAP1-1, KRTAP17-1, KRTAP2-3, KRTAP3-3, KRTDAP, KY, L1CAM, L3MBTL4, LACRT, LAD1, LAIR2, LALBA, LAMA1, LAMB3, LAMC2, LAMP3, LANCL3, LARGE2, LBP, LCE1C, LCE3A, LCE3D, LCN12, LCN2, LCN8, LCNL1, LCT, LCTL, LDHB, LDLRAD1, LEFTY2, LEMD1, LETM2, LFNG, LGALS2, LGALS7B, LGALS9B, LGALS9C, LGI1, LGR5, LGR6, LGSN, LHFPL7, LHX1, LHX2, LHX3, LHX5, LIF, LIMD2, LIN28A, LIN28B, LIN7A, LINGO2, LIPF, LIPG, LIPK, LIX1, LMAN1L, LMO1, LMO4, LMX1B, LOC102724197, LONRF2, LOXL4, LPAR3, LPIN1, LPO, LRAT, LRFN2, LRG1, LRP1B, LRP2, LRRC14B, LRRC26, LRRC31, LRRC46, LRRC53, LRRC55, LRRC56, LRRC74B, LRRN4, LRRTM1, LRRTM4, LRTM2, LTB, LY6D, LY6K, LY6L, LY75, LYN, LYPD1, LYPD2, LYPD5, LYPD6, LYPD6B, LZTS3, MAEL, MAG, MAGEA1, MAGEA10, MAGEA11, MAGEA12, MAGEA4, MAGEA9, MAGEA9B, MAGEB1, MAGEB10, MAGEB17, MAGEB4, MAGED2, MAGEE2, MAL, MALL, MALRD1, MAML2, MAMLD1, MAP2, MAP3K19, MAP3K21, MAP7D2, MAP7D3, MAPK4, MAPT, MARCHF10, MARCHF11, MARCHF4, MARCO, MASP1, MAST4, MATN4, MCCC2, MCCD1, MCF2L2, MCIDAS, MCTP2, MDFI, MDGA2, MEGF11, MEIG1, MELTF, MET, MEX3A, MFGE8, MGAM, MGAM2, MGAT3, MIA, MICAL2, MICALL1, MID1, MINDY4B, MISP, MKRN3, MKX, MLC1, MLIP, MLPH, MMP1, MMP12, MMP20, MMP26, MMP7, MOB3B, MOG, MOGAT1, MOGAT2, MORC1, MORN5, MOXD1, MPO, MPP2, MPPED1, MPZ, MPZL2, MRAP2, MRAS, MRGPRX3, MRLN, MRPS30, MS4A1, MS4A8, MSLN, MSMB, MSX2, MT1H, MT1M, MT1X, MTHFD1L, MUC15, MUC16, MUC22, MUC3A, MUC4, MUC6, MUC7, MYB, MYBPC1, MYBPC2, MYEOV, MYH7, MYLK4, MYO10, MYO1H, MYO3A, MYO7B, MYOD1, MYOG, MYOZ1, MYOZ3, MYPN, MYRIP, MYT1, NAA11, NALCN, NANOGNB, NAT1, NAT2, NBPF4, NBPF6, NCALD, NCAM1, NCAM2, NCAN, NCBP2L, NCCRP1, NCMAP, NCOA7, NCR1, NCR2, NCR3, NDP, NDRG1, NDRG2, NDST4, NECAB3, NEFM, NEK10, NEK5, NELL1, NELL2, NES, NEURL1, NEUROD4, NEUROG2, NEUROG3, NFE2L3, NFIB, NFIL3, NGF, NGFR, NHERF1, NHLH2, NHLRC4, NIBAN3, NIPAL1, NIPAL4, NKAIN1, NKX1-2, NKX2-1, NKX2-3, NKX2-5, NLRP10, NLRP11, NLRP13, NLRP5, NLRP7, NLRP8, NMB, NME5, NMRK2, NMU, NOL4, NOS1, NOSTRIN, NOTCH1, NOTUM, NOVA1, NPAS4, NPC1L1, NPFFR1, NPFFR2, NPM2, NPNT, NPPB, NPR3, NPTX2, NPY, NPY1R, NPY4R, NR1H4, NR1I2, NR2E1, NR2E3, NR5A1, NRG2, NRG4, NRIP3, NRN1, NRTN, NSG1, NSG2, NT5DC2, NT5DC4, NTS, NTSR1, NUDT11, NUDT12, NUTM1, NWD1, NXN, NXNL2, NXPH1, NXPH3, NXPH4, OCA2, ODAD3, ODAM, ODAPH, OLAH, OLFM2, OLFM4, OLIG1, OLIG2, OOEP, OPRK1, OPRPN, OR10Q1, OR1F1, OR52N2, OR5AU1, OR7A5, OR7C1, ORM1, ORM2, OSR1, OSTN, OTOG, OTOP1, OTOP3, OTOR, OTX1, OTX2, OVCH2, OVOL3, OXER1, OXGR1, P2RX5, P2RY4, P3H2, P4HTM, PABPC4L, PABPN1L, PADI1, PADI2, PAGE1, PAGE2, PAH, PAK3, PAK5, PALM2AKAP2, PAQR9, PARD6B, PASD1, PAX1, PAX2, PAX3, PAX5, PAX6, PCARE, PCBP3, PCDH10, PCDH15, PCDH19, PCDH8, PCDHB9, PCOLCE2, PCP2, PCP4, PCP4L1, PCSK1, PCSK1N, PCSK2, PCSK4, PCSK9, PCYT1B, PDCL2, PDE1C, PDE6A, PDE9A, PDIA2, PDX1, PDYN, PDZK1, PDZK1IP1, PDZRN4, PEBP4, PELI1, PEX5L, PF4, PFKFB1, PFKP, PGBD5, PGLYRP2, PGLYRP3, PGLYRP4, PGPEP1L, PGR, PHF21B, PHF24, PHGDH, PHGR1, PHOX2A, PHYHIPL, PI3, PIERCE1, PIEZO2, PIK3C2G, PIM1, PIP, PIRT, PITPNM3, PIWIL4, PKHD1, PKIB, PKP1, PLA2G10, PLA2G4A, PLA2G4E, PLA2G4F, PLAAT1, PLAC1, PLAC8, PLAGL1, PLAT, PLCD4, PLCG2, PLCH1, PLCZ1, PLD1, PLD5, PLEKHD1, PLEKHF1, PLEKHF2, PLEKHG1, PLEKHG4B, PLET1, PLIN5, PLOD1, PLP1, PLPPR3, PM20D2, PMP2, PNLDC1, PNLIP, PNLIPRP3, PNMA3, PNMA5, PNMA6A, PNMA6E, PNOC, PNPLA5, POLR2F, POM121L2, POMC, POPDC3, POTEC, POTEI, POTEJ, POU2AF1, POU2AF3, POU3F2, POU3F3, POU3F4, POU4F1, POU5F1, PPARGC1A, PPBP, PPDPFL, PPM1J, PPP1R14A, PPP1R14C, PPP1R14D, PPP1R17, PPP1R1A, PPP1R1B, PPP1R3C, PRAP1, PRB1, PRB2, PRB4, PRDM13, PRELP, PREX1, PRG2, PRKAG3, PRKCA, PRKCQ, PRKX, PRLH, PRLR, PRNP, PROK2, PROKR2, PROM1, PROX1, PRR15, PRR18, PRR27, PRR4, PRRG3, PRRT3, PRSS12, PRSS23, PRSS27, PRSS3, PRSS33, PRSS41, PRSS51, PRSS55, PRSS56, PRSS57, PRTFDC1, PRTG, PRTN3, PSAPL1, PSAT1, PSMA8, PSORS1C2, PTCHD1, PTGER3, PTGFR, PTGS2, PTH2, PTH2R, PTN, PTPRN2, PTPRT, PTPRZ1, PTX3, PVALB, PWWP3B, PXDC1, PYDC1, PYY, PZP, QDPR, QRFPR, RAB11FIP1, RAB17, RAB19, RAB26, RAB27B, RAB30, RAB6C, RAB7B, RABEP1, RAD51AP2, RAET1L, RAI2, RALGPS2, RAMP1, RAMP3, RANBP3L, RAPSN, RARA, RARB, RARRES1, RASAL1, RASD2, RASEF, RASGEF1A, RASGEF1C, RASGRF1, RASGRP2, RASL10B, RASSF4, RAX, RBFOX3, RBM24, RBM46, RBPJL, RCAN1, RCOR2, RCSD1, RDH10, RDH16, REEP1, REEP6, REG1A, RELN, REM1, REPS2, RERG, RERGL, RET, RETN, RETREG1, RFLNA, RFX4, RFX6, RGL3, RGMA, RGN, RGR, RGS11, RGS2, RGS20, RGS22, RHAG, RHBDL1, RHBDL2, RHBG, RHCG, RHEX, RIBC1, RIIAD1, RIMS1, RIMS3, RIMS4, RIPK4, RIPOR3, RIPPLY2, RLBP1, RLN2, RMND1, RNASE10, RNASE7, RND1, RND3, RNF112, RNF145, RNF150, RNF175, RNF182, RNF186, RNF222, RNF43, ROBO2, ROPN1, ROPN1B, ROPN1L, ROR1, ROS1, RP1, RP1L1, RPE65, RPH3AL, RPRM, RPRML, RPTN, RSPH1, RSPO2, RSPO4, RTBDN, RTL1, RTN4RL1, RTP1, RTP3, RTP5, RUBCNL, RUNDC3A, RUNX3, RYR1, RYR3, S100A1, S100A12, S100A2, S100A3, S100A5, S100A7, S100A7A, S100A8, S100A9, S100B, S100G, S1PR4, S1PR5, SAA1, SAA2, SAA2-SAA4, SAA4, SACK1C, SACK1E, SAG, SAGE1, SAMD15, SAMD5, SBK2, SBSN, SCARA5, SCEL, SCGB1D2, SCGB1D4, SCGB2A1, SCGB2A2, SCGB3A2, SCHIP1, SCN2A, SCN5A, SCNN1A, SCRG1, SCRT2, SCUBE1, SCUBE2, SCUBE3, SEC14L2, SEC14L4, SEL1L3, SELENOV, SEMA3B, SEMA5B, SERPINA11, SERPINA12, SERPINA4, SERPINA5, SERPINA6, SERPINA9, SERPINB10, SERPINB11, SERPINB12, SERPINB13, SERPINB2, SERPINB3, SERPINB4, SERPINB5, SERPINB7, SERPINE2, SERPINI1, SERTM1, SEZ6, SEZ6L, SFN, SFRP1, SFRP5, SFT2D2, SFTPA2, SGCG, SGCZ, SH2D2A, SH2D5, SH3GL3, SH3TC2, SHC4, SHCBP1L, SHD, SHISA2, SHISA3, SHISA8, SHISAL1, SHROOM1, SIDT1, SIGLEC12, SIM1, SIT1, SIX3, SLAIN1, SLC12A1, SLC13A5, SLC15A1, SLC15A2, SLC16A1, SLC16A10, SLC16A6, SLC17A6, SLC18A3, SLC19A2, SLC1A1, SLC1A2, SLC1A6, SLC22A10, SLC22A16, SLC22A24, SLC22A25, SLC22A3, SLC22A31, SLC22A5, SLC25A37, SLC25A48, SLC26A3, SLC26A7, SLC26A9, SLC27A2, SLC27A6, SLC28A1, SLC29A4, SLC2A10, SLC2A12, SLC2A14, SLC30A10, SLC30A3, SLC30A8, SLC34A2, SLC35F3, SLC36A2, SLC38A3, SLC39A12, SLC39A2, SLC39A6, SLC40A1, SLC43A3, SLC44A4, SLC46A1, SLC4A10, SLC4A11, SLC4A8, SLC5A7, SLC60A1, SLC6A11, SLC6A14, SLC6A15, SLC6A17, SLC6A2, SLC6A4, SLC7A10, SLC7A13, SLC7A2, SLC7A3, SLC7A4, SLC7A5, SLC7A8, SLC8A2, SLC9A4, SLCO1A2, SLCO1B3, SLCO5A1, SLCO6A1, SLIT1, SLITRK2, SLITRK6, SLPI, SLURP1, SMC1B, SMCO3, SMCO4, SMIM10L2B, SMIM14, SMIM2, SMIM22, SMIM31, SMO, SMOC1, SMOX, SMPD3, SMPX, SMR3A, SMR3B, SMTNL2, SMYD1, SNAP25, SNAP91, SNCAIP, SNORC, SNTN, SOBP, SOD2, SOD3, SORCS1, SOSTDC1, SOWAHA, SOX1, SOX11, SOX14, SOX15, SOX21, SOX3, SOX30, SOX6, SOX8, SP7, SP8, SP9, SPAAR, SPACA4, SPACDR, SPAG17, SPAG6, SPANXB1, SPATA16, SPATA17, SPATA3, SPATA31A1, SPATA4, SPATA46, SPDEF, SPEF1, SPEF2, SPEG, SPHK1, SPHKAP, SPIB, SPIC, SPINK1, SPINK4, SPINK5, SPINK6, SPMIP2, SPMIP5, SPMIP8, SPNS2, SPNS3, SPOCK2, SPOCK3, SPRR1A, SPRR1B, SPRR2A, SPRR2D, SPRR2E, SPRR2F, SPRR2G, SPRR3, SPRR4, SPSB4, SPTBN4, SPTSSB, SPX, SRARP, SRMS, SRSF12, SSTR2, SSTR3, SSTR5, ST18, ST3GAL6, ST8SIA1, ST8SIA2, ST8SIA6, STAC, STAC2, STAR, STARD10, STATH, STC1, STC2, STEAP1B, STK32B, STK33, STMND1, STOX2, STPG4, STRA8, STX19, SULT1A2, SULT1B1, SULT1E1, SUN3, SUSD3, SV2B, SVOP, SVOPL, SYBU, SYCE1L, SYN2, SYNM, SYNPO2L, SYP, SYT1, SYT13, SYT14, SYT15, SYT16, SYT17, SYT4, SYT5, SYT8, SYT9, SYTL2, SYTL4, SYTL5, TACR1, TACR3, TAF4B, TAF7L, TAFA3, TAFA4, TAGLN3, TAL2, TAS1R1, TAT, TBC1D9, TBR1, TBX19, TBX3, TBX4, TBXT, TCEAL1, TCEAL2, TCEAL3, TCEAL5, TCERG1L, TCF15, TCF7L1, TCHHL1, TCL1A, TCL1B, TCP11, TDRD12, TEKT1, TEKT4, TENM1, TENT5D, TERT, TESMIN, TEX14, TEX15, TEX19, TF, TFAP2D, TFCP2L1, TFF1, TFF2, TFF3, TFPI2, TGFA, TGM1, TGM3, TGM5, THPO, THSD4, TINAGL1, TKTL1, TLCD3B, TLR10, TLX1, TLX3, TM4SF4, TMC1, TMC3, TMC5, TMCC2, TMEFF1, TMEM100, TMEM132E, TMEM139, TMEM144, TMEM145, TMEM150C, TMEM151B, TMEM158, TMEM171, TMEM200C, TMEM210, TMEM213, TMEM232, TMEM26, TMEM38A, TMEM40, TMEM45A, TMEM45B, TMEM63C, TMEM71, TMEM72, TMEM74, TMEM82, TMEM95, TMIE, TMIGD2, TMOD1, TMPRSS11D, TMPRSS12, TMPRSS15, TMPRSS5, TMPRSS6, TMSB15A, TMSB15B, TMT1B, TNF, TNFRSF10D, TNFRSF13B, TNFRSF13C, TNFRSF17, TNFRSF21, TNIP3, TNNI2, TNNT1, TNNT2, TOX, TOX3, TP53INP1, TPPP2, TPRG1, TPSG1, TRABD2A, TRAF3IP3, TREML2, TREX2, TRH, TRIM10, TRIM15, TRIM2, TRIM29, TRIM3, TRIM36, TRIM43, TRIM50, TRIM71, TRIM72, TRIML2, TRPA1, TRPM3, TRPM6, TRPM8, TRPV3, TRPV4, TRPV6, TSHR, TSKS, TSLP, TSPAN1, TSPAN13, TSPAN33, TTC22, TTC24, TTC29, TTC36, TTC39A, TTC6, TTLL2, TTLL4, TTLL6, TTLL9, TTYH1, TUBA3C, TUBA3D, TUBA3E, TUBB2B, TUBB4A, TUBB6, TULP2, TUNAR, UBASH3B, UBD, UBE2E3, UBE2U, UBL4B, UBXN10, UCHL1, UCMA, UCP1, UGCG, UGDH, UGT1A10, UGT1A6, UGT1A7, UGT2B10, UGT2B11, UGT2B15, UGT2B17, UGT2B4, UGT2B7, UGT3A1, UGT8, ULBP1, ULBP2, ULBP3, UMOD, UMODL1, UNC13D, UNC5A, UNC5D, UNC80, UNC93A, UPK1B, UPK2, UPP1, USH1C, USP44, VASH2, VAV3, VAX1, VCX3A, VGLL1, VIPR2, VIT, VLDLR, VNN1, VPREB3, VRTN, VSNL1, VSTM2A, VSTM5, VSX2, VTN, VWA2, VWA3A, VWA5B1, VWC2, VWDE, VXN, WDR17, WDR38, WDR72, WDR93, WFDC1, WFDC10A, WFDC12, WFDC13, WFDC5, WFDC6, WIF1, WNK4, WNT10A, WNT11, WNT16, WNT5B, WNT6, WNT7A, WWP1, XAGE2, XAGE3, XDH, XKR3, XKR4, XKR7, YBX3, ZBBX, ZBED2, ZBTB8B, ZC4H2, ZCCHC18, ZDHHC19, ZDHHC22, ZFP42, ZFP57, ZG16, ZIC1, ZIC4, ZIC5, ZMAT4, ZMYND10, ZNF280A, ZNF280B, ZNF385B, ZNF454, ZNF462, ZNF488, ZNF521, ZNF552, ZNF560, ZNF679, ZNF695, ZNF703, ZNF750, ZNF80, ZNF804B, ZNF883, ZNF92, ZP2, ZP4, ZSCAN1, ZSWIM5
Column: sj-csv-3-tct-10.1177_15330338211019506.csv--symbol
Caption: Supplemental Material, sj-csv-3-tct-10.1177_15330338211019506 - Investigation of Candidate Genes and Pathways in Basal/TNBC Patients by Integrated Analysis  Click here for additional data file

Paper: PMC8246569 (part 1 of 2)
